Paper: PMC9063962
Source: Rummagene, which extracts columns of genes from supplementary tables. Genes are given as human symbols even where the study used another organism, and not in the table's order.

Column: PUL2-12-e12039.nxml--Gene_name
Caption: significantly increased in JHPH vs control (241.9 ng/ml vs. 188.1 ng/ml, p < 0.0001; 4.**7**)  The association of biomarkers with functional and hemodynamics measuresCA2KLKB1IGFBP1IGFBP2IGFBP3IGFBP4IGFBP5IGFBP6IGFBP7
Genes (15): ACTN2 ALDOA BTD CA2 CFL1 CPB2 CPN2 EEF1A1 F9 IGFBP2 KLKB1 PON1 SFN SOD1 TAGLN2

Column: PUL2-12-e12039.nxml--Unnamed_0
Genes (9): CA2 IGFBP1 IGFBP2 IGFBP3 IGFBP4 IGFBP5 IGFBP6 IGFBP7 KLKB1

Column: PUL2-12-e12039-s001.docx-0-Gene_Name
Caption: were confirmed with significance analysis of microarray analysis to account for multiple testing (Table **S1**)  Supplementary information  Click here for additional data file
Genes (56): AHSG ALDOA APCS APOE APOL1 BTD C1QB C1QC C1R C4B C4BPB C6 C8A C8B C8G C9 CA2 CCDC126 CD14 CFH CFL1 CLU CP CPB2 CPN2 EEF1A1 F10 F11 F2 F9 FETUB GPLD1 GSN HPR HRG IGFBP2 ITIH1 ITIH2 ITIH3 ITIH4 KLKB1 KNG1 MED30 PGLYRP2 PON1 PRG4 PROS1 SERPINA4 SERPINA6 SERPIND1 SERPINF1 SFN SOD1 TAGLN2 TPI1 VCL
